Source: Rummagene, which extracts columns of genes from supplementary tables. Genes are given as human symbols even where the study used another organism, and not in the table's order.

Genes (15): POLR3F, C2, MIEN1, POLR3G, CDK5RAP1, C7, C9, CNOT11, PLAC8, C12orf57, CDK5RAP2, C4A, POLR3E, C3, TBL1XR1
Column: 41467_2025_57471_MOESM1_ESM.pdf-25-O6

Genes (6): C6, C5, C12orf57, C4A, C9, SUPT20H
Column: 41467_2025_57471_MOESM1_ESM.pdf-58-Atom_1

Genes (7): C3, SUPT20H, C6, C2, C12orf57, PSMD1, C4A
Column: 41467_2025_57471_MOESM1_ESM.pdf-59-C11

Genes (5): C2, PSMD1, C5, C6, C4A
Column: 41467_2025_57471_MOESM1_ESM.pdf-59-C12

Genes (7): SUPT20H, C5, C12orf57, C6, C4A, PSMD1, C3
Column: 41467_2025_57471_MOESM1_ESM.pdf-59-C13

Genes (7): C3, C6, C7, SUPT20H, C4A, C9, C12orf57
Column: 41467_2025_57471_MOESM1_ESM.pdf-65-O2

Genes (6): C5, C4A, C12orf57, C9, PSMD1, C7
Column: 41467_2025_57471_MOESM1_ESM.pdf-65-S1_1

Genes (7): C2, C12orf57, C7, C6, C5, PSMD1, C9
Column: 41467_2025_57471_MOESM1_ESM.pdf-65-C2

Genes (7): C2, C7, PSMD1, C9, C3, C12orf57, C6
Column: 41467_2025_57471_MOESM1_ESM.pdf-65-C3

Genes (14): IFIT1, C2, POLR3G, C12orf57, CDK5RAP1, C7, MIEN1, POLR3H, CD82, C5, CKLF, POLR3E, SUPT20H, C3
Column: 41467_2025_57471_MOESM1_ESM.pdf-74-C21

Genes (11): POLR3H, C7, BBS9, TBL1XR1, IFIT1, CKLF, POLR3F, SUPT20H, C5, C2, PLAC8
Column: 41467_2025_57471_MOESM1_ESM.pdf-76-C60

Genes (12): C7, C3, CKLF, POLR3E, C12orf57, CD82, CDK5RAP1, POLR3G, IFIT1, C2, C5, MIEN1
Column: 41467_2025_57471_MOESM1_ESM.pdf-79-C17

Genes (7): TBL1XR1, POLR3E, CNOT11, C7, C9, C12orf57, PLAC8
Column: 41467_2025_57471_MOESM1_ESM.pdf-81-C54

Genes (7): C2, C12orf57, MIEN1, C7, C5, IFIT1, CD82
Column: 41467_2025_57471_MOESM1_ESM.pdf-82-C17

Genes (9): TBL1XR1, C9, POLR3G, C7, POLR3E, C4A, C5, MIEN1, CD82
Column: 41467_2025_57471_MOESM1_ESM.pdf-82-C19

Genes (9): POLR3E, CNOT11, POLR3G, C12orf57, C5, IFIT1, C7, MIEN1, CD82
Column: 41467_2025_57471_MOESM1_ESM.pdf-83-C28

Paper: PMC11910617
